Source: Rummagene, which extracts columns of genes from supplementary tables. Genes are given as human symbols even where the study used another organism, and not in the table's order.

Genes (59): ATP5F1A ATP5F1B ATP5F1D ATP5F1E ATP5PO BCKDHA COQ3 COQ5 COQ7 COQ9 COX11 COX5A CS CYC1 DBT DLAT DLST ETFDH FH GFM1 GRPEL1 HIGD2A IARS2 IDH3A ISCA1 ISCA2 LRPPRC MDH2 MPC2 MRPL12 MRPL2 MRPL34 MRPL46 MRPL53 MRPS15 MRPS23 MRPS27 MRPS35 NDUFS1 OGDH PDHA1 PDHB PDHX PDK4 PMPCA PMPCB SDHA SDHAF4 SDHB SDHD SLC25A3 SUCLA2 TIMM10 UQCR10 UQCRC1 UQCRC2 UQCRFS1 UQCRH UQCRQ
Column: JMV-97-e70711-s002.xlsx-Feuil1-Unnamed_7

Genes (17): AFP CUX1 CUX2 FBP1 FEZF2 FIS1 FOXO1 FOXP2 MEF2C NFKBIA OPA1 RORB SATB2 SOX5 TBR1 TLE4 ZFPM2
Column: JMV-97-e70711-s002.xlsx-Feuil1-Unnamed_14

Genes (16): BRCA1 CAT CFTR CXCL8 GCLC GSS GSTA1 HBB HMOX1 KRT16 MTHFR NQO1 SDHB SOD1 SOD2 UGT2B7
Column: JMV-97-e70711-s002.xlsx-Feuil1-Unnamed_21

Paper: PMC12619954
